Paper: PMC4384632
Source: Rummagene, which extracts columns of genes from supplementary tables. Genes are given as human symbols even where the study used another organism, and not in the table's order.

Column: e-71-00128.pdf-4-N4
Genes (8): C5 C9 C12orf57 C6 C3 C7 C2 C4A
